Paper: PMC6323709
Gene lists read by software from the paper's tables and supplementary files (Rummagene). Names were converted to human gene symbols, whatever the organism studied; row order is not kept.

Column: 12864_2018_5417_MOESM1_ESM.xlsx-S4-direct_target
Caption: pooling them together. We discovered 68 annotated genes to be differentially expressed (Additional file **1**)  Table S1. RNA-Expression of Spalax. RNA expression divided between the different samples. Table S2. 68 differentially expressed genes in carcinogen resistant Spalax. Table S3. miRNA analysis in Spalax candidate genes. Differential expression analysis of miRNAs in Spalax samples. Table S4. miRNA analysis in Spalax ECM genes. Differential expression analysis of miRNAs in Spalax samples of ECM related genes. Table S5. Expression values of Fanconi Anemia genes. Differential expression analysis for Fanconi Anemia genes in Spalax. Table S6. Differential expression analysis of Spalax UIS vs tumor. A |log2FC| ≥ 2 is a threshold for highly differentially expressed genes. We filtered the genes that belong to these categories: cell cycle, citrate cycle, immune system, extracellular matrix (ECM), hypoxia response, and degenerative diseases. Table S7. Differentially expressed genes in fibrosarcomas and granulomas. Table S8. Differentially expressed genes in granulomas only. Table S9. Differentially expressed genes in fibrosarcomas only. (XLSX 231 kb)
Genes (5): E2F1 E2F3 IGF1R IGF2 JUN
